Paper: PMC10311580
Source: Rummagene, which extracts columns of genes from supplementary tables. Genes are given as human symbols even where the study used another organism, and not in the table's order.

Column: WJV-12-209.pdf-2-Table_2_Comparison_of_frequent_integration_breakpoints_in_the_samples
Genes (6): CCNE1 TERT CCNA2 KMT2B FN1 IQGAP2
